Paper: PMC13687977
Gene lists read by software from the paper's tables and supplementary files (Rummagene). Names were converted to human gene symbols, whatever the organism studied; row order is not kept.

Column: mmc1.docx-0-AKAP9
Genes (9): CALM1, CASQ2, CALM2, CALM3, CAMK2D, CACNA1C, ANK2, CACNA2D1, CACNB2

Column: mmc1.docx-0-CAV3
Genes (9): DSG2, GJA1, CTNNA3, DSP, FLNC, CHRM2, GJC1, GJA5, DSC2

Column: mmc1.docx-0-GLA
Genes (9): JUP, KCNE2, KCNA5, KCNE5, KCND3, KCNE3, KCNE4, HCN4, KCNE1

Column: mmc1.docx-0-KCNH2
Genes (9): MYBPC3, KCNJ5, KCNJ3, KCNJ2, KCNQ1, KCNIP2, KCNJ8, KCNN2, LMNA

Column: mmc1.docx-0-MYH6
Genes (9): SCN3B, SCN1B, SCN2B, RYR2, NKX2-5, SCN10A, PRKAG2, PITX2, PKP2

Column: mmc1.docx-0-SCN4B
Genes (9): SLC4A3, TECRL, TMEM168, TBX5, SLC8A1, TCAP, TMEM43, SCN5A, SNTA1
